Source: Rummagene, which extracts columns of genes from supplementary tables. Genes are given as human symbols even where the study used another organism, and not in the table's order.

Genes (7): LAMC3, CD63, TMEM119, EIF2S2, GPC3, PDGFRA, HHIP
Column: ab-24-0805.nxml-Table_3-Gene

Paper: PMC12229917
